Paper: PMC12251256
Gene lists read by software from the paper's tables and supplementary files (Rummagene). Names were converted to human gene symbols, whatever the organism studied; row order is not kept.

Column: pbio.3003265.s012.docx-0-Gene
Genes (15): GAPDH, POU5F1, BSN, NANOG, CD63, NRG1, CNTNAP4, GLB1, GPC4, PSAP, SYP, CNTN5, MAP2, HEXB, HEXA

Column: pbio.3003265.s014.xlsx-Fig_2E-Unnamed_0
Genes (17): TMEM106B, NPC2, LMBRD1, LIPA, TSPAN7, TTYH3, NPC1, RNF167, CTSD, TSPAN3, TSPAN6, PPT1, CD63, SCARB2, SLC37A3, ABCA3, LAMP1

Column: pbio.3003265.s014.xlsx-Fig_3B-Gene
Genes (20): ROR1, NRP1, CNTN5, GPC4, NPTX2, NRG1, CACNG8, NTRK2, NPC1, ACP2, SCARB2, GRM7, TSPAN3, LAMTOR1, CNTNAP4, CACNA1E, SYT1, GRIK1, CD36, PTPRZ1

Column: pbio.3003265.s014.xlsx-Fig_5D-Unnamed_0
Genes (16): GNS, TTYH3, ARL8A, GGA2, TSPAN7, NPC2, LAMTOR3, KCTD7, LAMP1, TSPAN3, TMEM192, CTSD, LMBRD1, ABCA3, PPT1, PSAP

Column: pbio.3003265.s014.xlsx-Fig_S4-Unnamed_0
Genes (5): TMEM106B, CTSD, PSAP, LAMP1, CD63
